Paper: PMC9167020
Gene lists read by software from the paper's tables and supplementary files (Rummagene). Names were converted to human gene symbols, whatever the organism studied; row order is not kept.

Column: CJIDMM2022-8243192.nxml--Ward
Caption: from the hospital environment were identified to species level as A. baumannii using Vitek **2**  Source of A. baumannii isolates from inpatients in different hospital wardsMale adult wardP12Female adult wardP10P16P27P50Pediatric wardP23P48P49
Genes (6): ARHGEF7, CDKN2A, IFI27, PTGES3, SRFBP1, ST13
